Paper: PMC8938169
Gene lists read by software from the paper's tables and supplementary files (Rummagene). Names were converted to human gene symbols, whatever the organism studied; row order is not kept.

Column: ijn-17-1185.nxml--Formulation
Caption: the un-formulated metformin HCL solution showed a flux of 154.26 ng cm −2 h−1 (**Table 4**)  In vitro Skin Permeation Parameters of Different Bilosome FormulationsF1F2F3F4F5F6F7F8F9F10F11F12Un -formulated metformin HCL solution
Genes (10): ATP5PF, F10, F11, F12, F2, F3, F5, F7, F8, F9
